Paper: PMC11890513
Source: Rummagene, which extracts columns of genes from supplementary tables. Genes are given as human symbols even where the study used another organism, and not in the table's order.

Column: 12903_2025_Article_5741.nxml-Table_1-genes
Genes (5): DMP1, FOS, FOSB, JUN, JUNB
